Gene lists read by software from the paper's tables and supplementary files (Rummagene). Names were converted to human gene symbols, whatever the organism studied; row order is not kept.

Genes (548): A2M, ABCB5, ABCC11, ACKR4, ACTA2, ACTN2, ADAMTSL1, ADAR, ADGRE5, ADGRG1, AGBL2, AGRN, AGTRAP, AIM2, AK4, AKAP13, AKAP3, ALDH1A1, ALDH1B1, ALPK1, AMOTL2, ANGPTL6, ANTXR2, APOBEC3G, APOL1, APOL2, APOL3, APOL4, APOL6, ARHGEF11, ARHGEF17, ARID5A, ARID5B, ARRDC3, ARSI, ART3, ATF3, ATOH8, ATP10A, ATP11A, ATP6V0A4, ATP6V0D2, ATP6V1E2, AZIN2, B2M, B4GALT5, BATF2, BATF3, BCL6, BMAL2, BMX, BST2, BTBD19, BTN3A1, BTN3A3, C12orf76, C19orf12, C1R, C1RL, C1S, C2, C2CD2, C3, C3AR1, C4A, C4orf54, CA11, CA13, CACNA1I, CAND2, CASP10, CASP4, CCDC171, CCDC194, CCN1, CCR1, CCSAP, CD274, CD33, CD47, CD48, CD5L, CD74, CDKN1A, CEBPD, CERK, CETP, CFAP61, CFB, CFH, CHAC1, CHRNA1, CHRNA6, CHST11, CIITA, CLEC2B, CLIC2, CLIP2, CMPK2, COL6A5, CORO2B, COTL1, CPA2, CPED1, CPM, CPPED1, CRIP2, CRISPLD1, CRYZL2P-SEC16B, CSF1, CSMD1, CTCFL, CTDSP2, CTSL, CTSO, CTSS, CXCL10, CXCL11, CXCL12, CXCL16, CXCL9, DAAM2, DAPK2, DAPK3, DAXX, DCC, DCDC2, DDX60, DDX60L, DENND2B, DENND6B, DEPP1, DHRS2, DHX58, DIPK1C, DLX2, DNAAF3, DNMT3B, DOCK10, DPYS, DRAM1, DTX3L, DYRK4, EGLN3, EIF2AK2, ENPP2, ERAP1, ERAP2, ERBB4, EXOC3L1, EXPH5, FAM107A, FAM167B, FAM174B, FAS, FASTK, FAT2, FBXO6, FCGR2B, FCRL1, FGF14, FHDC1, FLI1, FLT3LG, FOSL1, FOSL2, FOXP2, FRMD4A, FST, FXYD3, FYB1, FZD5, GALNT16, GALT, GBP1, GBP2, GBP3, GBP4, GBP5, GBP7, GCNT3, GIMAP2, GLDC, GOLM1, GPM6A, GPR158, GPRC5A, GRAMD2B, GRAP2, GRIP2, GSTK1, HAO2, HAPLN3, HAS2, HELB, HELZ2, HERC6, HEXD, HK1, HKDC1, HLA-B, HLA-C, HLA-DMA, HLA-DPB1, HLA-DRA, HLA-DRB1, HLA-E, HMCN1, HPDL, HPGD, HSD3B7, ICAM1, ICOS, ICOSLG, IDO1, IFI27, IFI30, IFI35, IFI44, IFI44L, IFI6, IFIH1, IFIT1, IFIT2, IFIT3, IFIT5, IFITM1, IFITM2, IFITM3, IFNA14, IFNA16, IFNAR2, IGFBP2, IGFBP7, IGFLR1, IKZF2, IL12A, IL12RB1, IL12RB2, IL15, IL15RA, IL17RD, IL18BP, IL22RA1, IL31RA, INKA1, INSYN2B, IQGAP2, IRF1, IRF2BPL, IRF7, IRF9, ISG15, ISG20, ITGA1, ITK, ITPRIPL2, JAK2, JUP, KCNAB1, KLF15, KLF7, KREMEN1, KSR1, L3HYPDH, LAP3, LCE1A, LCE2A, LEKR1, LGALS3BP, LGALS9, LGI3, LGMN, LMO4, LONRF2, LPAR6, LRAT, LRCH2, LRGUK, LUM, LXN, LY96, LYPD1, MACF1, MAFB, MAP2, MAP7D2, MAX, MCAM, MCUB, MDGA1, MLKL, MMP25, MMP8, MNMIP1, MOB3C, MOV10, MPZ, MT2A, MUC1, MUC19, MVP, MX2, MYD88, MYL10, MYO5B, MYOF, NAMPT, NARS2, NAT8, NDST2, NEXN, NLRC5, NLRP2, NLRP3, NMI, NMRK2, NNMT, NOCT, NOD1, NOD2, NPC1, NREP, NRN1, NRSN2, NRXN3, NUB1, NUCB1, NUDCD1, NUPR1, NXN, OAS1, OAS2, OAS3, OASL, OCA2, OGFR, OR2I1, P2RX4, P2RX7, P3H2, PABIR3, PAK3, PARP10, PARP12, PARP14, PARP9, PATL2, PCDH1, PCDH18, PCDHB10, PCNX1, PCSK4, PDE3B, PDE4D, PDGFRL, PDP1, PER3, PGGHG, PGM5, PGS1, PHF11, PIK3R3, PKD1L1, PLA1A, PLA2G2A, PLAAT4, PLAT, PLAUR, PLCB4, PLCH1, PLCL1, PLEKHA4, PLEKHB1, PLEKHF1, PLEKHG2, PLEKHS1, PLSCR1, PMAIP1, PML, PMP2, PNLIPRP3, PPARGC1A, PPEF1, PPP1R16B, PRELP, PRF1, PRPH, PRR9, PRRT2, PSMB10, PSMB8, PSMB9, PSME1, PSME2, PTEN, PTN, PTPN22, PTPRR, PXDNL, RALA, RAPGEF4, RBCK1, RBM47, RBMS2, REC8, RELN, REPS2, RFX3, RHBDF2, RHOJ, RIGI, RILP, RIMS3, RLBP1, RND3, RNF19B, RNF213, RSAD2, RTP4, RUNX1, SAMD11, SAMD9, SAMD9L, SAMHD1, SAMM50, SAT1, SCFD2, SCUBE2, SDSL, SEC31B, SECTM1, SEL1L3, SELPLG, SEMA3F, SEMA4B, SEMA6D, SERPING1, SERTAD1, SGCA, SGIP1, SHANK1, SHFL, SIDT2, SIGLEC15, SLAMF8, SLC13A3, SLC25A28, SLC25A48, SLC2A3, SLC35F6, SLC38A2, SLC43A2, SLC4A4, SLC5A9, SLC6A12, SLCO5A1, SLFN11, SLFN12L, SLFN13, SLFN5, SLIT2, SLX9, SMPD1, SMTNL1, SNTB2, SOCS1, SOCS3, SOD2, SOX6, SP100, SP110, SP140L, SPOCD1, SPTA1, STAT1, STAT2, STAT3, STING1, SULT1C2, SUSD6, SWAP70, SYT1, TAGLN, TAP1, TAP2, TAPBPL, TAPT1, TBC1D19, TBC1D2B, TCAF2, TCP11L2, TCTN2, TEC, THEMIS2, TIAM1, TLCD2, TLR3, TMEM121, TMEM140, TMEM158, TMEM200C, TMEM272, TMEM86A, TMPRSS3, TMSB10, TNC, TNFAIP1, TNFRSF1A, TNFSF10, TNFSF13B, TNFSF4, TP53INP1, TRAFD1, TRANK1, TRIB2, TRIM14, TRIM21, TRIM22, TRIM38, TRIM5, TRIM69, TRMT9B, TYMP, UBA7, UBAP1L, UBE2L6, UGT2B7, UNC13C, UNC93B1, USP18, VEPH1, WARS1, WDR25, WDR86, XAF1, XDH, XIRP1, XRN1, ZBTB22, ZBTB42, ZCCHC24, ZFP36, ZFYVE28, ZMYND15, ZNF267, ZNF536, ZNFX1
Column: 12943_2023_1868_MOESM4_ESM.xlsx-m230_DMSO_vs_IFNg_sig-Unnamed_0
Caption: Supplementary Material 4

Genes (1257): ABCA13, ABCA3, ABCA4, ABCE1, ABHD17C, ABHD2, ABHD4, ABLIM1, ABLIM3, ABTB1, ACACB, ACADS, ACSF2, ACTL6A, ACTN1, ADAM11, ADAMTS13, ADAMTS3, ADAMTS6, ADCY3, ADGRA2, ADGRD1, ADHFE1, AEN, AGBL2, AHCYL2, AHRR, AIF1L, AIMP2, ALDH1L2, ALDH3B1, ALDH6A1, ALYREF, AMOTL2, ANG, ANGPTL1, ANKRD24, ANLN, ANP32E, ANTXR2, APBB3, APOBEC3B, APOBEC3F, APOBEC3G, APOD, APOL1, ARHGAP11A, ARHGAP19, ARHGAP4, ARHGEF39, ARMC6, ARMCX1, ARMCX3, ARMCX6, ARMH1, ARMH4, ARRB1, ARRDC4, ART3, ASB11, ASF1B, ASMTL, ASPA, ASPM, ATAD2, ATAD3A, ATAD3B, ATAD5, ATG2A, ATP8B3, AUNIP, AURKA, AURKB, AVIL, BAIAP2L2, BAIAP3, BARD1, BBC3, BBOF1, BBS1, BCAN, BCAR1, BCAS3, BCAT2, BCL2L11, BCL2L12, BICC1, BIRC5, BIRC7, BLACAT1, BLM, BMAL2, BOLA3, BOP1, BORA, BRCA1, BRCA2, BRI3BP, BRIX1, BRME1, BTG1, BTG3, BTN3A1, BTN3A3, BUB1, BUB1B, C18orf54, C1QBP, C1QTNF2, C1QTNF6, C1orf54, C21orf58, C3AR1, C3orf18, C3orf52, C4orf46, C5, C5orf34, C9orf40, CA11, CA14, CACFD1, CACYBP, CALCOCO1, CAND2, CAPN15, CAPN3, CARF, CATSPERE, CCDC146, CCDC15, CCDC150, CCDC159, CCDC171, CCDC18, CCDC191, CCDC34, CCDC85A, CCDC85B, CCDC86, CCN4, CCNA2, CCNB1, CCNB2, CCND3, CCNE2, CCNF, CCNG2, CCR1, CCT2, CCT4, CCT5, CCT6A, CCT6B, CCT8, CD72, CDC20, CDC25A, CDC25C, CDC42EP4, CDC45, CDC6, CDCA3, CDCA4, CDCA5, CDCA7, CDCA8, CDCP1, CDK1, CDK5R1, CDKN3, CDNF, CDT1, CEBPB, CEMIP, CENPA, CENPE, CENPF, CENPH, CENPI, CENPK, CENPL, CENPM, CENPN, CENPO, CENPP, CENPU, CENPX, CEP128, CEP170B, CEP55, CEP72, CEP85, CERCAM, CFAP43, CFAP61, CFAP65, CFAP69, CFAP70, CFAP73, CFLAR, CHAC2, CHAF1A, CHAF1B, CHCHD4, CHEK2, CHN2, CHRNA1, CHRNA5, CHRNA6, CHRNA7, CHST3, CHSY1, CHTF18, CIP2A, CIT, CKAP2L, CKLF, CKS1B, CKS2, CLEC4F, CLIC1, CLIC4, CLSPN, CLTCL1, CMSS1, CMTM5, CNKSR2, CNP, CNTF, CNTNAP1, COL24A1, COL5A2, COL6A5, COL9A3, CORO1A, CPAP, CPM, CREBRF, CREM, CROCC, CSE1L, CSF1, CSF2RA, CSMD1, CSPG4, CTDSP2, CTHRC1, CTLA4, CTPS1, CTSF, CTSO, CUTA, CXCL11, CXCL12, CYCS, CYLD, CYP1A1, CYSRT1, DBF4, DBP, DCBLD2, DCLRE1B, DCST2, DCTPP1, DDIAS, DDIT4, DDX21, DDX39A, DDX54, DDX60, DDX60L, DEK, DENND6B, DEPDC1, DEPDC1B, DEPP1, DGKG, DHFR, DHODH, DHRS2, DHX33, DHX58, DIAPH3, DIPK1A, DIPK1C, DISP1, DKC1, DLG4, DLGAP5, DNA2, DNAH1, DNAI1, DNAJA4, DNM1, DNMT1, DOK4, DOT1L, DPF1, DPYSL2, DQX1, DRD2, DSCC1, DSN1, DTL, DTX4, DTYMK, DUS3L, DUSP15, DUSP4, DUSP5, DUSP6, DYNC2I2, DYRK1B, E2F1, E2F2, E2F8, ECT2, EDNRB, EEF1AKMT4, EEF1E1, EEIG1, EFCAB5, EFCAB6, EFHD1, EFNA1, EFNB3, EGFL8, EGLN3, EGR1, EGR2, EIF4G1, ELFN2, ELK3, ELOVL7, ELSPBP1, EME1, ENO1, ENTREP1, EPAS1, EPB41L1, EPHX1, EPS15, ERCC6L, ERI1, ESCO2, ESPL1, ESRP1, ESRRG, ETNK2, ETV1, ETV4, ETV5, EVA1B, EVA1C, EVI2B, EVI5L, EVL, EXO1, EXOSC2, EXOSC8, EZH2, F12, FAAP24, FAM110A, FAM111B, FAM171A2, FAM171B, FAM177A1, FAM227B, FAM229A, FANCA, FANCB, FANCD2, FANCG, FANCI, FANK1, FARSB, FASTKD4, FAT3, FAXDC2, FBL, FBXL2, FBXO2, FBXO43, FBXO44, FCMR, FEN1, FGF5, FHOD1, FIGNL1, FIRRM, FJX1, FKBP1A, FLNB, FLRT3, FMO4, FMO5, FOS, FOSL1, FOXM1, FOXP3, FRAT1, FREM2, FRMD4A, FRMD5, FRMPD4, FSTL1, FXN, FYB1, G3BP1, GALE, GALNT3, GALNT6, GAPDH, GAREM1, GARIN1A, GARNL3, GASK1B, GBP2, GCLM, GDF15, GDPD5, GEMIN4, GINS1, GINS2, GINS3, GINS4, GJB1, GLDC, GLIS1, GLMP, GLRX3, GMNN, GNAO1, GNL3, GOLGA7B, GPAT3, GPATCH4, GPR158, GPR3, GPR55, GPR61, GPX1, GRAMD1C, GRK6, GRWD1, GSDMB, GSTM2, GSTO2, GTPBP4, GTSE1, H1-2, H1-4, H2AC25, H2AC6, H2AX, H2AZ1, H2BC21, H2BC5, H3C6, H4C8, HAO2, HASPIN, HAUS6, HAUS8, HBP1, HCN1, HDAC11, HDAC5, HDGF, HELLS, HELZ2, HES1, HES2, HEY1, HIBCH, HJURP, HK2, HKDC1, HMBS, HMGB2, HMGCL, HMMR, HNRNPAB, HOXB13, HPDL, HPGD, HPRT1, HROB, HSD17B14, HSD17B7, HSF4, HSP90AA1, HSPA12A, HSPA2, HSPA8, HSPB1, HSPD1, HSPE1, HSPG2, HSPH1, ID2, ID3, IDO1, IER2, IER3, IFI27, IFI44L, IFIH1, IFIT1, IFIT2, IFRD2, IFT140, IGSF22, IGSF3, IGSF6, IL10, IL1RAP, IL1RAPL1, IL24, IL31RA, IL6R, IL7R, INCENP, ING4, INPP5F, IQCJ-SCHIP1, IQGAP3, IRAK1, IRF4, IRS2, ITGA1, ITGB3, ITPKA, IVNS1ABP, JADE1, JAG1, JAG2, JAKMIP2, JDP2, JMY, JUP, KCNC4, KCNH3, KCNIP3, KCNJ13, KCNN3, KCTD16, KDELR3, KDM7A, KIAA0825, KIF11, KIF14, KIF15, KIF18A, KIF18B, KIF20A, KIF20B, KIF22, KIF23, KIF24, KIF2C, KIF4A, KIF4B, KLF16, KLHL23, KLHL24, KLHL41, KNDC1, KNL1, KNSTRN, KNTC1, KPNA2, KPNA5, KREMEN1, KRT15, KSR1, LAMA5, LCE2A, LCP1, LDHA, LDHD, LGMN, LIF, LIG1, LIMD2, LIN9, LMCD1, LMNB1, LNX2, LONRF2, LPXN, LRATD2, LRGUK, LRP1, LRP8, LRR1, LRRC37B, LRRC39, LRRTM4, LSAMP, LTBP4, LYAR, LYRM9, LYSET, MAD2L1, MAFB, MAFF, MAGEA1, MAGED1, MAGED2, MAK16, MANSC1, MAP2, MAP3K1, MAP3K20, MAPT, MARS2, MASTL, MC1R, MCAM, MCM10, MCM2, MCM3, MCM4, MCM5, MCM6, MCM7, MCM8, MCMBP, MCTP1, MCUB, MDH1B, MELK, METTL1, MEX3C, MGAT4A, MICB, MILR1, MIMS1, MIS18A, MIS18BP1, MKI67, MME, MMP16, MMS22L, MND1, MNMIP1, MNS1, MPZ, MR1, MRM1, MRPL12, MRPL3, MRTO4, MST1, MTBP, MTFP1, MTFR2, MTMR11, MTTP, MTURN, MX2, MXD3, MXD4, MYBBP1A, MYBL1, MYBL2, MYC, MYEOV, MYH15, MYH7B, MYL5, MYO15B, MYO19, MYO5B, MYOF, N4BP2L1, N4BP3, NAA15, NATD1, NAV2, NAV3, NCAPD2, NCAPD3, NCAPG, NCAPG2, NCAPH, NCAPH2, NCEH1, NDC1, NDC80, NDUFAF8, NEGR1, NEIL3, NEK2, NEK8, NEMP1, NET1, NFIX, NFKBIE, NHP2, NIBAN2, NIFK, NIP7, NKAIN4, NLE1, NLRP1, NLRP2, NLRP3, NME1, NNMT, NOL6, NOLC1, NOMO3, NOP16, NOP2, NOP56, NOP58, NPM3, NR1D2, NR2C2AP, NR4A1, NR4A3, NRBP2, NREP, NRGN, NRM, NRROS, NRXN2, NRXN3, NSD2, NT5DC4, NTN1, NUDT15, NUDT8, NUF2, NUP155, NUP210, NUP35, NUP50, NUP58, NUPR1, NUSAP1, NXT1, OASL, OCA2, OIP5, OLFM2, OLFML2B, OR2C3, OR2I1, OR7A5, OR7C1, ORC1, ORC6, OSBP2, OSBPL7, OTUD1, OTUD7A, OTX1, P2RX7, PA2G4, PAICS, PAQR6, PARP11, PARPBP, PBK, PBLD, PBXIP1, PCDH1, PCLAF, PCMTD1, PCNA, PCSK4, PDCD4, PDE10A, PDE11A, PDE4B, PDE6G, PDSS1, PDZD2, PDZD7, PELO, PEX11G, PEX5L, PFAS, PGAM5, PHACTR3, PHF1, PHF19, PIF1, PIGW, PIK3IP1, PIK3R3, PIM3, PIMREG, PINK1, PIR, PKMYT1, PKNOX2, PLA2G6, PLAAT4, PLAG1, PLAUR, PLCB1, PLEKHB1, PLEKHS1, PLK1, PLK3, PLK4, PLP1, PLP2, PLS1, PLXNA2, PMAIP1, PNP, PNPLA7, POC1A, POLA1, POLA2, POLD1, POLE, POLE2, POLQ, POLR1B, POLR1E, POLR3G, POLR3K, POP7, PPAN, PPARGC1B, PPEF1, PPIF, PPM1G, PPM1N, PPP1R16B, PPP2R5B, PPRC1, PRC1, PRDM7, PRELP, PRF1, PRIM1, PRKDC, PRKG1, PRMT1, PRMT5, PRNP, PRPF4, PRR11, PRR5, PRR9, PRTG, PRUNE2, PSMC3IP, PTEN, PTGDR2, PTK2B, PTN, PTPRE, PTPRZ1, PTRH2, PTTG1, PVR, PXK, RAB26, RAB27B, RAB3C, RAB40B, RACGAP1, RAD51, RAD51AP1, RAD54B, RAD54L, RAG1, RAN, RANBP1, RAP1GAP, RAPGEF4, RASD2, RASIP1, RBBP8, RBM43, RBMS3, RCC1, RDM1, RECQL4, RELT, REPS2, RFC2, RFC3, RFC4, RFC5, RFWD3, RHBDL1, RHEBL1, RHOBTB1, RIBC2, RIN1, RLBP1, RMI1, RNASEH2A, RNASEL, RND3, RNF122, RNF126, RNF144B, RNF182, RPL17, RPL22L1, RPL36A, RPL39L, RPL41, RPP40, RPS3A, RPS6KA5, RRAS, RRBP1, RRM1, RRM2, RRP12, RRP1B, RRP7A, RRP9, RRS1, RSAD2, RTKN2, RUMY2, RUNX1, S100A16, S100A6, SAAL1, SAC3D1, SACK1D, SACK1G, SACS, SAMD11, SAMD9, SAMD9L, SAPCD2, SASS6, SAT1, SATB1, SCML4, SCPEP1, SDC3, SDK1, SEH1L, SEL1L3, SEMA4D, SEMA6A, SENP7, SERPINB2, SERPINB8, SERPINE2, SERPINF1, SERPINF2, SERPING1, SESN2, SESN3, SFTPC, SFXN2, SFXN4, SGCD, SGIP1, SGO1, SGO2, SH2B3, SH2D5, SH3BGRL, SH3BP1, SH3TC1, SH3TC2, SHCBP1, SHLD2, SHROOM3, SIDT2, SKA1, SKA3, SLAMF7, SLAMF8, SLC16A6, SLC19A1, SLC1A5, SLC20A1, SLC22A17, SLC25A10, SLC25A19, SLC25A23, SLC25A33, SLC25A45, SLC25A5, SLC2A1, SLC2A10, SLC2A13, SLC2A3, SLC30A10, SLC35F2, SLC39A1, SLC39A8, SLC43A3, SLC5A10, SLC5A6, SLC6A8, SLC7A1, SLC7A5, SLCO5A1, SLFN5, SLIT1, SLIT3, SMAD6, SMAD9, SMC1A, SMC2, SMC4, SMIM14, SMOX, SNAI2, SNRPA1, SNRPB, SNRPD1, SNRPE, SOCS6, SORBS1, SORBS3, SOX12, SP8, SPACA9, SPAG1, SPAG5, SPATA12, SPC24, SPC25, SPDL1, SPHK1, SPIN4, SPMIP4, SPOCD1, SPOCK1, SPOCK2, SPRR2D, SPRY1, SPRY2, SPRY4, SPTA1, SPTBN2, SRGAP3, SRSF1, SSH1, SSH3, ST6GALNAC2, ST8SIA1, ST8SIA6, STAC, STAMBPL1, STARD5, STEAP1, STEAP3, STIL, STK10, STK17A, STK17B, STK32A, STK32B, STK32C, STON1, STPG3, SULT1C2, SUV39H1, SUV39H2, SYCE2, SYNPO, SYTL2, TACC3, TAF5, TAGLN, TAP2, TBC1D3F, TBC1D8B, TCERG1L, TCF19, TCOF1, TCP11L2, TDRD6, TDRD9, TEAD3, TEDC1, TEDC2, TEF, TEKT5, TERT, TEX15, TFAP2A, TFAP2C, TFAP4, TFRC, THAP10, THOP1, THTPA, TICRR, TIMELESS, TIMM10, TIMM21, TIMM8A, TIMP3, TIPE1, TIPIN, TK1, TLCD2, TLN2, TM4SF1, TM4SF19, TMA16, TMC8, TMEM117, TMEM140, TMEM143, TMEM150A, TMEM158, TMEM201, TMEM204, TMEM51, TMEM80, TMEM86A, TMEM8B, TMOD1, TMOD2, TMPO, TMPRSS5, TNC, TNFAIP3, TNFRSF11B, TNFRSF12A, TNFRSF19, TOE1, TOMM40, TONSL, TOP2A, TP53I3, TP53INP1, TP53INP2, TPX2, TRAIP, TRANK1, TRAP1, TRAPPC6A, TRIB3, TRIM17, TRIM22, TRIM48, TRIM51, TRIM59, TRIP13, TRMT6, TRNP1, TROAP, TRPM4, TSPAN10, TSPYL2, TSR1, TTF2, TTLL3, TTYH2, TUBA1B, TUBA1C, TUBB, TUBB4B, TUBB6, TUBG1, TWNK, TXK, TXNIP, TYMS, TYRP1, UBA7, UBASH3B, UBE2C, UBE2H, UBE2S, UBE2T, UCHL5, UCK2, UCN2, UHRF1, UNC13C, UNC93B1, URB1, URB2, USP1, UTS2B, VARS1, VDR, VGF, VPS37D, VRK1, VSTM2B, VWA5A, WBP1, WDHD1, WDR3, WDR4, WDR62, WDR74, WDR76, WEE1, WIPF1, WNT2B, WWC1, XIRP1, XRCC2, XRCC3, YEATS4, YPEL1, YPEL2, YPEL3, YPEL4, YPEL5, YRDC, ZBTB20, ZBTB3, ZBTB41, ZBTB47, ZC3H13, ZC3HAV1L, ZDHHC1, ZDHHC2, ZER1, ZFP14, ZFP91, ZGRF1, ZKSCAN1, ZMYND12, ZNF114, ZNF215, ZNF224, ZNF365, ZNF367, ZNF391, ZNF396, ZNF425, ZNF521, ZNF536, ZNF624, ZNF689, ZNF697, ZNF713, ZNF724, ZNF726, ZNF821, ZNF836, ZNF846, ZNF862, ZNFX1, ZWILCH, ZWINT
Column: 12943_2023_1868_MOESM4_ESM.xlsx-m230_IFNg_vs_FNg_Ulix_sig-Unnamed_0
Caption: Supplementary Material 4

Genes (1307): A2M, AANAT, AARS1, ABCA13, ABCA6, ABCB5, ABCC4, ABCC5, ABHD16A, ABI3BP, ABLIM1, ACOX2, ACP7, ACSL5, ACSS3, ACTA2, ADAM22, ADAM23, ADAMTS4, ADAMTS6, ADAMTSL1, ADAMTSL4, ADAR, ADCY1, ADGRA3, ADGRE2, ADGRL2, ADGRL3, ADGRV1, ADM2, ADORA1, ADPRM, ADRA2A, ADSS1, AFAP1L2, AGPAT5, AGT, AHDC1, AHR, AIM2, AJUBA, AK5, AKAP12, AKNA, AKR1C1, ALDH1A1, ALDH1B1, ALDH1L2, ALK, ALPK1, ALPK2, AMIGO2, AMOT, ANGPTL4, ANK2, ANKRD11, ANKRD13B, ANKRD29, ANKRD50, ANKS1B, ANXA9, APBA1, APLN, APOBEC3D, APOBEC3F, APOBEC3G, APOL1, APOL2, APOL3, APOL4, APOL6, AQP6, AR, ARAP2, ARB2A, ARC, ARHGAP22, ARHGAP26, ARHGEF2, ARHGEF26, ARHGEF39, ARID3B, ARL4D, ARMCX4, ARRB1, ARRDC3, ARRDC4, ART3, ASB13, ASB2, ASB9, ASIC1, ASNS, ASPHD2, ATF3, ATF4, ATF5, ATG101, ATP10A, ATP2A3, ATP5MC1, ATXN7, AVIL, AVPI1, AXL, AZIN2, B2M, B3GALT1, B3GALT2, B4GALNT4, BACH1, BATF2, BATF3, BBC3, BCHE, BCL3, BCL6, BDH1, BDNF, BEX2, BHLHE41, BICC1, BIK, BIRC3, BLTP3A, BMAL2, BMF, BPNT1, BRI3BP, BRSK1, BST2, BTG1, BTN2A2, BTN3A1, BTN3A2, BTN3A3, BZW2, C14orf132, C1R, C1RL, C1S, C2, C21orf58, C2CD4C, C3, C3orf70, C4A, C5orf15, CA11, CA12, CA13, CA3, CA8, CABLES1, CACNA1I, CADPS, CALCOCO2, CAMK4, CAMTA2, CAND2, CARD10, CARS1, CASP1, CASP7, CASTOR2, CASZ1, CBS, CBX1, CC2D2A, CCDC102B, CCDC174, CCDC71L, CCDC74B, CCDC9, CCNE2, CCNG1, CCNJL, CCR1, CCSAP, CD274, CD36, CD40, CD47, CD5L, CD7, CD74, CD82, CDC42EP1, CDCA7, CDCP1, CDH19, CDKN1A, CDKN1C, CDR2L, CEACAM1, CEBPB, CEBPG, CEMIP, CEP152, CERK, CETP, CFB, CFH, CHAC1, CHD2, CHD5, CHIC2, CHML, CHRM1, CHRNA1, CHRNB1, CHST12, CIITA, CIMAP1B, CISD1, CITED1, CITED4, CLBA1, CLCF1, CLCN5, CLIC2, CLIC4, CLIP2, CLMN, CLN8, CLSPN, CLSTN3, CLU, CMBL, CMPK2, CNIH3, CNKSR2, CNOT2, CNTN1, CNTN3, CNTNAP3, CNTNAP3B, CNTNAP3C, COL19A1, COL22A1, COL25A1, COL4A3, COL9A1, COLEC12, COQ8A, COQ8B, COX19, COXFA4L2, CPEB3, CPM, CREBRF, CRYAB, CSF1, CSF2RA, CSGALNACT1, CSRNP1, CSRNP2, CSRNP3, CSRP1, CTDSP2, CTSL, CTSO, CTSS, CTTNBP2, CUBN, CX3CL1, CXCL10, CXCL11, CXCL16, CXCL9, CXXC4, CYB561, CYLD, CYP4V2, DAAM1, DAB1, DACT3, DAXX, DCHS2, DDIT3, DDIT4, DDR2, DDX60, DDX60L, DEPDC7, DEPP1, DEXI, DGKI, DHRS2, DHX58, DIPK1A, DIPK1C, DIPK2A, DIXDC1, DLG3, DLGAP1, DLX5, DLX6, DNAJC3, DNM3, DNPEP, DOK7, DOP1B, DPYS, DRAM1, DSCC1, DTNA, DTWD2, DTX3L, DUSP5, DUSP6, DYRK1B, DYRK3, ECM2, EDNRA, EFNA4, EFNA5, EFR3B, EGR1, EGR2, EGR3, EHD1, EIF1, EIF1B, EIF2AK2, EIF2S2, EIF4EBP1, ELL, ELL2, ELMO2, EMP1, EN1, ENDOD1, EPB41L4B, EPHX4, EPS8L2, EPSTI1, ERAP1, ERAP2, ERBB2, ERCC6L, ERN1, ERO1B, ERP27, ERRFI1, ESRP1, ETHE1, EVA1A, EXOC3L1, EXOC3L4, EXPH5, FADS3, FAM111B, FAM117A, FAM135B, FAM162A, FAM167A, FAM167B, FAM171A2, FAM180A, FAM20C, FAM216A, FAM241A, FAM3B, FAM43A, FAM81A, FANCB, FANCM, FAP, FAS, FBLIM1, FBXO6, FDFT1, FGD4, FGF1, FGF14, FGF7, FGFRL1, FHL2, FHOD3, FIGN, FKBP14, FLT3LG, FNTB, FOS, FOSB, FOSL1, FOXC1, FOXO3, FSBP, FSCN1, FUT1, FXN, FYB1, FZD3, FZD5, FZD7, GADD45A, GALNT3, GALNT5, GARNL3, GAS1, GASK1B, GATA6, GBP1, GBP2, GBP3, GBP4, GBP5, GBP7, GCH1, GCNA, GDF15, GDNF, GDPD3, GDPD5, GEM, GEMIN4, GHR, GIMAP2, GJA3, GJA5, GK, GK5, GLCCI1, GLDC, GLRX2, GNPTAB, GOLM1, GOT1, GPAT3, GPATCH11, GPLD1, GPR85, GPRIN3, GPT2, GREB1, GREB1L, GRIN2B, GRIPAP1, GRK4, GRPEL2, GSAP, GSDMD, GSDME, GSTA4, GSTK1, GVQW3, GXYLT2, H1-0, H2AC6, H2BC21, H3-3B, H4C15, HAPLN3, HAX1, HCN2, HDAC11, HEG1, HELLS, HELZ2, HERC6, HERPUD1, HEXD, HEY2, HHEX, HHIP, HILPDA, HLA-A, HLA-B, HLA-C, HLA-DMA, HLA-DPB1, HLA-DRA, HLA-DRB1, HLA-E, HLA-F, HLA-G, HMGCR, HMGCS1, HNF4G, HOXA2, HPGD, HRH1, HS3ST1, HS6ST1, HSD3B7, HSPA12A, HSPA12B, HSPA1A, HSPA1B, HSPA2, HSPA4L, HSPA8, HSPE1, HTR7, HUNK, ICAM1, ICOSLG, IDNK, IDO1, IER2, IER3, IFI27, IFI30, IFI35, IFI44, IFI44L, IFI6, IFIH1, IFIT1, IFIT2, IFIT3, IFIT5, IFITM1, IFITM2, IFITM3, IFNAR2, IFRD1, IGFBP2, IGIP, IGSF10, IGSF11, IGSF9B, IKZF2, IL10RB, IL11, IL12A, IL12RB1, IL15, IL15RA, IL18BP, IL21R, IL23A, IL32, IL4I1, IL6R, ILDR2, IMPA2, INAFM1, INHBE, INPP5J, IQGAP2, IRAK2, IRF1, IRF2, IRF7, IRF8, IRF9, ISG15, ISG20, ISL2, ITGA2, ITGA3, ITK, ITPKC, ITPRIP, JADE2, JAG1, JAK2, JAK3, JDP2, JRK, JUNB, KALRN, KBTBD8, KCNA2, KCNAB1, KCNAB3, KCNG1, KCNG3, KCNJ10, KCNK2, KCNMB4, KCNN4, KCNT2, KCTD9, KDM4A, KDM6B, KDM7A, KDR, KIAA0040, KIAA1217, KIAA1755, KIF1A, KIF21A, KIF21B, KITLG, KLF10, KLF11, KLF13, KLF4, KLF5, KLF7, KLHL13, KLHL21, KLHL23, KMT5A, KPNA4, KPNA5, KSR1, LAP3, LARP6, LAT2, LCN2, LCP2, LDLRAD4, LENG1, LGALS3BP, LGALS9, LGI4, LGMN, LGR4, LHFPL3, LIF, LIMK2, LMCD1, LMO4, LONP1, LONRF1, LONRF2, LOXL2, LPAR1, LPAR4, LPL, LRCH2, LRFN1, LRIG3, LRP2, LRRC1, LRRC17, LRRC20, LRRC45, LRRC8C, LRRK1, LRRN3, LRRN4CL, LRRTM2, LRRTM4, LSAMP, LUM, LURAP1L, LYPD5, LYPD6, MAB21L1, MAF, MAFF, MAGED4B, MAGEH1, MAMDC2, MAOB, MAP1B, MAP1LC3B, MAP1LC3B2, MAP2, MAP2K6, MARK3, MAT1A, MATN4, MCC, MCEE, MCIDAS, MCL1, MCM10, MCOLN2, MDGA1, MECOM, MED10, MEF2C, MEIS1, MEOX2, MEX3A, MEX3B, MGAM, MGAM2, MGP, MIA2, MID1IP1, MIDN, MITF, MKNK2, MLKL, MMAA, MMACHC, MMD, MMP25, MMP3, MOB3A, MOB3B, MOB3C, MOCOS, MOV10, MOXD1, MPP4, MPPED2, MPZ, MR1, MRPS25, MSMO1, MTHFD2, MTHFR, MTO1, MTSS1, MTURN, MUC1, MUC13, MUC5B, MUC7, MX2, MYH10, MYO5B, MYOD1, MYOZ2, MYPOP, N4BP2L1, N4BP3, NALCN, NAMPT, NBN, NCKAP5, NCKAP5L, NCOA3, NCOA7, NDRG4, NEBL, NECTIN1, NEXN, NFIA, NFIL3, NFKB2, NFKBIZ, NGFR, NINJ1, NIPSNAP3A, NKD1, NKX1-2, NKX3-1, NLRC5, NLRP3, NMI, NMT2, NNMT, NOTCH1, NPAS3, NPIPA1, NPR1, NPTX1, NR0B1, NR2F1, NR3C1, NR4A1, NR4A2, NR5A2, NRP1, NRROS, NRSN2, NRXN3, NT5C3A, NT5DC2, NTF3, NTSR1, NUB1, NUCB1, NUPR1, NXPH3, NYNRIN, OAS1, OAS2, OAS3, OASL, ODAD4, OGFR, OPN3, OPTN, OR2AT4, OR2I1, ORC1, OSCAR, OSR2, OTUD1, OTX1, P2RY1, PAK3, PALLD, PANK1, PARP10, PARP11, PARP12, PARP14, PARP3, PARP9, PATL1, PATL2, PCDH1, PCDH17, PCDH7, PCDHB15, PCDHB5, PCDHGA10, PCK2, PCLO, PCNA, PCSK2, PCYT1B, PDCD1LG2, PDE3B, PDE4D, PDE7A, PDGFA, PDGFB, PDGFRA, PDK3, PDP1, PDSS1, PDZRN3, PEG10, PER1, PER2, PGAP1, PGM2L1, PHACTR1, PHF11, PHGDH, PHLPP1, PIK3AP1, PIK3CD, PINLYP, PINX1, PITPNC1, PKD1, PKD1L2, PLA1A, PLAAT4, PLAT, PLCB1, PLCB4, PLCL1, PLEC, PLEKHA4, PLEKHF1, PLEKHG3, PLEKHG6, PLEKHH3, PLEKHN1, PLEKHS1, PLK3, PLPPR5, PLS1, PLSCR1, PMAIP1, PML, PMP2, PMS2, PNP, POFUT3, POMGNT2, POU4F1, PPARGC1A, PPARGC1B, PPFIA4, PPM1E, PPP1R15A, PPP1R18, PPP3CA, PRAG1, PRELP, PRKAB2, PRKD1, PRKG1, PRNP, PROM1, PROX1, PRRT2, PSAT1, PSD3, PSMB10, PSMB8, PSMB9, PSME1, PSME2, PSPH, PTEN, PTGER4, PTGS2, PTN, PTPRB, PTPRC, PTPRE, PTPRH, PTPRN2, PWWP3B, PXDNL, PXK, PXMP4, PYCR1, PYGO1, QDPR, RAB11FIP4, RAB24, RAB26, RAB39B, RAB3A, RAB43, RAB4B, RADX, RAMP1, RAP1GAP2, RAPGEF4, RARA, RARB, RASD2, RASGEF1C, RASL11A, RBCK1, RBM47, RCAN1, RCC1, REC8, REEP1, RELA, RELB, RETREG1, RFFL, RFLNB, RFX3, RFX5, RGMA, RGMB, RGS2, RGS20, RGS4, RHBDD1, RHBDF2, RHOBTB1, RHOU, RIGI, RIMS3, RIPK2, RLIG1, RND1, RNF114, RNF144B, RNF150, RNF152, RNF175, RNF19B, RNF207, RNF213, RNF41, ROBO3, ROBO4, ROR1, RPGR, RSAD2, RTL8B, RTP4, RUNX1, RUNX1T1, S100A1, S100A16, S100A4, SACK1G, SAMD9L, SAMHD1, SAT1, SBNO2, SCARF1, SCD5, SCFD2, SCG2, SCN3A, SCN9A, SDC2, SDCBP2, SDSL, SECTM1, SEMA4B, SEMA5A, SEMA6A, SEMA6D, SEMA7A, SEPHS2, SERPINB2, SERPINB8, SERPINE1, SERPING1, SERTAD1, SESN2, SESN3, SETBP1, SETDB2, SF3A3, SFMBT2, SFXN2, SGCD, SGK3, SGPL1, SH3TC1, SHC3, SHFL, SHISA5, SHISA9, SHISAL1, SHMT2, SHROOM3, SIAH2, SIK1, SIX1, SKP2, SLAMF7, SLAMF8, SLC12A7, SLC15A3, SLC16A3, SLC16A6, SLC1A1, SLC1A3, SLC1A4, SLC1A5, SLC20A1, SLC22A15, SLC24A3, SLC25A19, SLC25A22, SLC25A28, SLC25A29, SLC25A53, SLC2A13, SLC2A3, SLC30A1, SLC35F6, SLC35G1, SLC37A1, SLC37A4, SLC38A1, SLC38A11, SLC38A2, SLC39A10, SLC39A14, SLC3A2, SLC43A2, SLC46A1, SLC7A1, SLC7A11, SLC7A2, SLC7A5, SLC9A7, SLCO3A1, SLFN12L, SLFN5, SLITRK4, SLITRK5, SMAD6, SMAD7, SMAD9, SMAGP, SMIM14, SMIM29, SMOX, SMTNL1, SMURF2, SNAI2, SNX24, SNX25, SOCS1, SOCS2, SOCS3, SOD2, SORL1, SOWAHC, SOX13, SOX2, SOX4, SOX8, SP100, SP110, SP140L, SPESP1, SPOCD1, SPRED3, SPRR2D, SPRY1, SPSB4, SPTLC3, SPX, SQLE, SSTR2, SSUH2, ST8SIA1, ST8SIA2, STAT1, STAT2, STAT3, STC2, STIM2, STK40, STON1, STOX2, STRA6, STRBP, STRIP2, STX1A, STXBP4, STXBP6, SUSD6, SWAP70, SYNC, SYNE1, SYNJ2, SYNPO2, SYT1, TAFA5, TAP1, TAP2, TAPBP, TAPBPL, TARBP1, TBC1D19, TBC1D7, TBKBP1, TBL1X, TBX15, TBX21, TCAF2, TCEA1, TCEAL7, TCF7, TCHH, TCP11L2, TEAD4, TERT, TES, TET1, TFAP2C, TFE3, TFPI, TFRC, TGIF1, TGM2, THBS1, THEM4, THEM6, THEMIS2, THOC3, THSD4, TICAM1, TIMM21, TIMM44, TINAGL1, TJP2, TLCD1, TLCD2, TLCD4, TLDC2, TLR3, TM4SF18, TMCC2, TMCC3, TMEM117, TMEM140, TMEM158, TMEM168, TMEM170A, TMEM170B, TMEM171, TMEM178B, TMEM231, TMEM255B, TMEM268, TMEM88, TMEM97, TMSB15A, TMT1A, TMTC1, TMTC4, TNC, TNFAIP2, TNFRSF10B, TNFRSF10D, TNFRSF12A, TNFRSF13C, TNFRSF1A, TNFRSF1B, TNFSF10, TNFSF13B, TNRC18, TNS1, TPBGL, TRABD2B, TRAFD1, TRAK2, TRANK1, TRIB1, TRIB3, TRIL, TRIM14, TRIM21, TRIM22, TRIM25, TRIM45, TRIM47, TRIM56, TRIM62, TRIM63, TRIM69, TRIM8, TRPM1, TSC22D3, TSHZ1, TSHZ3, TSLIG3A, TSPAN10, TSPAN5, TTC3, TTC39B, TTF2, TTLL6, TTPA, TUB, TUBB4A, TUBE1, TUFT1, TXNIP, TXNL4B, TYMP, TYRO3, UBA7, UBE2F, UBE2L6, UBL3, UNC5B, UNC80, UNG, UPP1, USP18, VAMP5, VASH2, VCAN, VEGFA, VEGFC, VEPH1, VGF, VGLL3, WARS1, WDFY2, WDHD1, WDR12, WDR25, WDR45, WDR86, WDR91, WIPF3, WNK4, WNT5B, WNT9A, XAF1, XBP1, XIRP1, XKR5, XPOT, XRN1, XYLT1, YARS1, YPEL5, ZBTB2, ZBTB21, ZBTB22, ZBTB46, ZC3H12A, ZC3H13, ZCCHC8, ZFC3H1, ZFP36, ZHX3, ZIC1, ZMAT3, ZMYND15, ZNF106, ZNF248, ZNF274, ZNF280A, ZNF284, ZNF286A, ZNF30, ZNF419, ZNF425, ZNF433, ZNF480, ZNF488, ZNF501, ZNF503, ZNF519, ZNF608, ZNF672, ZNF674, ZNF681, ZNF692, ZNF703, ZNF704, ZNF773, ZNF804A, ZNF850, ZNF93, ZNFX1, ZNRF1, ZSWIM4, ZYX
Column: 12943_2023_1868_MOESM4_ESM.xlsx-m238_DMSO_vs_IFNg_sig-Unnamed_0
Caption: Supplementary Material 4

Paper: PMC10557262
